Paper: PMC13715730
Gene lists read by software from the paper's tables and supplementary files (Rummagene). Names were converted to human gene symbols, whatever the organism studied; row order is not kept.

Column: pnas.2613776123.sapp.pdf-1-Gene
Genes (15): FASN, SMARCA2, LPL, FOXM1, ACOX1, APCS, ABCC3, GPT, SREBF1, HDAC5, ACACA, ACSS2, HSD17B4, NR1I3, INSIG2

Column: pnas.2613776123.sapp.pdf-2-Gene-_1
Genes (16): CCL5, NFKBIA, PCK1, GLI1, AKR1A1, CCND3, FAS, RORC, SDSL, LBP, FOXA2, LRP5, CDKN1A, RXRA, AHR, BCL2L1

Column: pnas.2613776123.sapp.pdf-3-FADS3
Genes (14): LRP5, LDLR, FAS, PDE4B, DIO1, IDO2, ENPEP, MMD2, RHOG, FASN, ATP1B1, GOT1, GPAM, ENHO
